Paper: PMC13798928
Source: Rummagene, which extracts columns of genes from supplementary tables. Genes are given as human symbols even where the study used another organism, and not in the table's order.

Column: 12903_2026_9788_MOESM1_ESM.docx-0-Gene
Genes (6): CCL3, MRC1, GAPDH, CCR1, CD86, TNFRSF11B
